Paper: PMC9098909
Source: Rummagene, which extracts columns of genes from supplementary tables. Genes are given as human symbols even where the study used another organism, and not in the table's order.

Column: 41467_2022_30223_MOESM9_ESM.xlsx-IonTorrent_Primer_Datasheet-Lineitem_Name
Caption: 2012, any ethnicity or the National Heart, Lung, and Blood Institute Exome Sequencing Project (evs-**6**)  Supplementary Data 6
Genes (39): COXFA4, COXFA4L2, NDUFA1, NDUFA10, NDUFA11, NDUFA12, NDUFA13, NDUFA2, NDUFA3, NDUFA5, NDUFA6, NDUFA7, NDUFA8, NDUFA9, NDUFAB1, NDUFB1, NDUFB10, NDUFB11, NDUFB2, NDUFB3, NDUFB4, NDUFB5, NDUFB6, NDUFB7, NDUFB8, NDUFB9, NDUFC1, NDUFC2, NDUFS1, NDUFS2, NDUFS3, NDUFS4, NDUFS5, NDUFS6, NDUFS7, NDUFS8, NDUFV1, NDUFV2, NDUFV3

Column: 41467_2022_30223_MOESM4_ESM.xlsx-MAF0_005_VariantsWES-Gene
Caption: driver mutations and metabolic profiles. We analysed data from a whole-exome sequencing study of **1**  Supplementary Data 1
Genes (52): ATP5F1A, ATP5F1B, ATP5F1C, ATP5MC2, ATP5ME, ATP5MF, ATP5MG, ATP5PB, ATP5PO, COX6A1, COX6A2, COX6B2, COX6C, COX7A1, COX7A2, COXFA4, COXFA4L2, CYC1, NDUFA1, NDUFA10, NDUFA11, NDUFA13, NDUFA3, NDUFA5, NDUFA7, NDUFA9, NDUFAB1, NDUFB1, NDUFB10, NDUFB2, NDUFB3, NDUFB5, NDUFB6, NDUFB8, NDUFB9, NDUFS1, NDUFS2, NDUFS3, NDUFS4, NDUFS8, NDUFV1, NDUFV2, NDUFV3, SDHA, SDHB, SDHC, SDHD, UQCR11, UQCRB, UQCRC1, UQCRC2, UQCRFS1

Column: 41467_2022_30223_MOESM6_ESM.xlsx-Sheet1-Gene
Caption: subunits (minor allele frequency ≤0.005, see the “Methods” section). MRC subunits show extremely high conservation2**3**  Supplementary Data 3
Genes (6): NDUFA11, NDUFB11, NDUFB3, NDUFS3, NDUFV2, NDUFV3

Column: 41467_2022_30223_MOESM12_ESM.xlsx-Figure_1c-Unnamed_2
Genes (5): MT-ND1, MT-ND2, MT-ND4, MT-ND5, MT-ND6
